Paper: PMC11436791
Gene lists read by software from the paper's tables and supplementary files (Rummagene). Names were converted to human gene symbols, whatever the organism studied; row order is not kept.

Column: 41598_2024_Article_72327.nxml-Table_2-Primer_name
Genes (6): A2ML1 KRT6A SH3RF1 VPS11 VWA5B1 YPEL4

Column: 41598_2024_72327_MOESM2_ESM.docx-0-Gene
Genes (117): A2ML1 ABRAXAS2 ACAP3 ADAMTS16 ALX3 ANKRD13B ANKRD52 ANKRD53 ARL6IP1 ARV1 ATOSB ATXN7L3B BEX5 C20orf173 C8A C8orf58 CACNA1S CCZ1 CHMP5 CIROZ COPS4 COX5B CRYZL1 CSMD2 CTSE CYCS DAND5 DEFB132 DMP1 DRD2 DUSP12 EAPP EEPD1 EID1 ERG28 FAM13C FOXN4 G6PD GATAD2A GINS1 GNAL GPM6A GRIPAP1 HBQ1 HCN4 HTR3A IGSF9B IWS1 KRT6A KRT6B LMBRD1 LMF2 MBOAT2 MIER3 MKKS MLX MSI1 NDEL1 NDUFA6 NDUFB1 NFIX NIF3L1 NKX2-1 NPRL2 NPY1R OTUD5 PAN2 PCDHGA1 PDHX PEBP1 PET100 PGLS PHYHIPL PLBD2 PRTN3 PSIP1 PYROXD1 RAB43 RELL2 RFXANK RIN3 RIOK2 RNF170 SACK1A SAMD14 SF3A2 SH3RF1 SHISA7 SIPA1L1 SLC25A14 SLC61A1 SMIM13 SPATA31H1 ST8SIA1 STEAP2 TBXT TCEAL3 TCEAL4 THUMPD1 TMEM147 TMEM14B TMEM59 TMEM9B TOPORS UBE2J2 UTF1 VPS11 VWA5B1 VWA5B2 YPEL4 ZNF285 ZNF564 ZNF598 ZNF616 ZNF639 ZNF721 ZNF827
